Paper: PMC12346026
Gene lists read by software from the paper's tables and supplementary files (Rummagene). Names were converted to human gene symbols, whatever the organism studied; row order is not kept.

Column: BNEO_NEO-2025-000593-mmc1.pdf-6-Serum_B12_level_vs_Age; BNEO_NEO-2025-000593-mmc1.pdf-11-CH_mutant_gene
Genes (48): GNAS JAK2 BRAF PHIP ETNK1 BCORL1 KDM6A SETDB1 KRAS SF3B1 IDH2 BCOR ASXL1 CUX1 ZRSR2 CTCF DNMT3A BRCC3 WT1 RAD21 EP300 SETD2 PTPN11 MPL TP53 SRSF2 SUZ12 CREBBP NRAS RUNX1 PRPF8 PHF6 PRPF40B PPM1D CBL CEBPA TET2 PDS5B GNB1 EZH2 SETBP1 IDH1 ASXL2 NF1 IKZF1 STAG2 ETV6 U2AF1
